Gene lists read by software from the paper's tables and supplementary files (Rummagene). Names were converted to human gene symbols, whatever the organism studied; row order is not kept.

Genes (22): SEPTIN5, TERT, CDK5, KIF12, NF2, WNT3, HRAS, PML, INPP5A, DOK4, TP73, STAT3, FANCG, GATA1, PCDH1, SUPT4H1, TREX2, FGFR4, TP53, NDRG2, MAPK3, NELFB
Column: v1.xml-Table_2-Known_cancer_genes

Paper: PMC2847373
